Paper: PMC8473481
Gene lists read by software from the paper's tables and supplementary files (Rummagene). Names were converted to human gene symbols, whatever the organism studied; row order is not kept.

Column: CTM2-11-e519-s002.xlsx-Table_S5-Unnamed_12
Caption: Supporting Information  Click here for additional data file
Genes (51): ABCC1, AFF3, AKR1E2, ANKFY1, ARHGAP10, BRAF, CHN1, CHSY1, CNTNAP3, COL1A2, CRIM1, DDX10, DDX17, EEFSEC, FLNB, FRMD4A, GAB1, HIPK2, HMGCS1, HSPA9, IMMP2L, KRT6A, LIFR, LMNB2, LRBA, MAPKAPK2, MDH2, MTPN, MYH9, NOTCH3, PDE4D, PDE5A, PKP1, PPL, PTPRG, RANBP9, RHOBTB3, RUNX1T1, SAMD4A, SHC3, SNTG2, SPIRE1, STK39, STX1A, SULT2B1, TBC1D31, TMTC2, TRIP12, UBA52, VPS53, ZFHX4

Column: CTM2-11-e519-s002.xlsx-Table_S8-Unnamed_2
Caption: Supporting Information  Click here for additional data file
Genes (22): ALYREF, BRIP1, CHERP, CTBP1, DDX11, DNAH10, EID2, EP400, HMCES, LAD1, LTB, MRPL49, NUDT4, PKM, RPL10, RPL18, RPL27A, RPL30, RPL7, SNRPD3, TIMM50, UPP1

Column: CTM2-11-e519-s002.xlsx-Table_S9-Table_S9_90_upregulated_expression_genes_upon_circIMMP2L_knowndown_in_TE-1_cells_log2fold_change_2_p_0_05
Caption: Supporting Information  Click here for additional data file
Genes (66): ADAM19, ANGPTL4, ARID3A, ARID3B, ATOSB, BAX, BCL2, BIK, CDH1, CDKN1A, CDKN2A, CEMIP, CLCN5, CSF3, CYBRD1, DAG1, DUSP22, DUSP5, EFHD2, ENO2, FA2H, GOLGA7B, GRAMD1B, GRB14, GSTCD, HIPK1, HK2, HMOX1, ID1, IL1R1, IL1R2, IL6R, INSIG1, KCTD20, LGALS3BP, LIPH, MUC5AC, MXI1, MYC, NDRG1, NECTIN4, NEDD9, NOTCH3, PABIR2, PDGFB, PEA15, PEG10, PERP, PGF, PIGZ, PRSS22, PTEN, PTPRH, RAB31, RELT, SEMA7A, SERPINE1, SH3BP2, SLC6A8, SOCS3, STC1, STRA6, TMEM44, TPST2, UNC13A, ZNF672

Column: CTM2-11-e519-s002.xlsx-Table_S9-Unnamed_9; CTM2-11-e519-s002.xlsx-Table_S9-Unnamed_13
Caption: Supporting Information  Click here for additional data file
Genes (73): ADAM19, ADAM8, ANGPTL4, ARID3A, ARID3B, ATOSB, BAX, BBC3, BCL2, BIK, CDH1, CDKN1A, CDKN2A, CEMIP, CLCN5, CSF3, CSRNP1, CYBRD1, DAG1, DUSP22, DUSP5, EFHD2, EGLN3, ENO2, FA2H, FAT4, GOLGA7B, GRAMD1B, GRB14, GSTCD, HAS3, HIPK1, HK2, HMOX1, HNRNPA0, IL1R1, IL1R2, IL6R, INSIG1, KCTD20, LGALS3BP, LIPH, MUC5AC, MXI1, MYC, NDRG1, NECTIN4, NEDD9, NOTCH3, PABIR2, PDGFB, PEA15, PEG10, PERP, PGF, PIGZ, PPFIA4, PRSS22, PTEN, PTPRH, RAB31, RELT, SEMA7A, SERPINE1, SH3BP2, SLC6A8, SOCS3, STC1, STRA6, TMEM44, TPST2, UNC13A, ZNF672
